Paper: PMC7333861
Source: Rummagene, which extracts columns of genes from supplementary tables. Genes are given as human symbols even where the study used another organism, and not in the table's order.

Column: CAM4-9-4791-s003.csv--Name; CAM4-9-4791-s005.csv--Name; CAM4-9-4791-s006.csv--Name; CAM4-9-4791-s004.csv--Name
Caption: differential expression analyzes were performed using three different software packages (Table S3; Data Files **[Link]**)  File S1  Click here for additional data file
Genes (765): IL23A, IL3RA, IL16, REL, CD79B, IL2RA, PMCH, TAP2, CD209, PSMB10, CCL3L1, PIK3CD, CASP1, C1R, UBC, CHIT1, PRAME, TREM2, C1QBP, CLEC7A, CD200, CCL2, KLRC2, IFNA17, BLK, CCL26, TNFRSF4, CXCL10, STAT6, EPCAM, CSF1R, CCR9, FUT7, CCL17, IFIH1, TNFRSF10C, MNX1, HLA-DOB, SYK, TAB1, CD27, CCL14, DOCK9, CDH5, MAPK3, ICOS, PRG2, PSMD7, CD59, MAPK11, CCL21, NCAM1, CD83, FADD, TNFRSF1B, GPI, CD81, LY9, NUP107, C4B, CR2, LIF, MAP3K1, PSMB7, FCGR1A, MS4A2, CD33, CD247, TLR2, PRPF38A, MEFV, CX3CR1, KLRF1, F13A1, CYBB, IL22RA1, CLEC6A, PAX5, YTHDF2, RAG1, MAGEC1, CX3CL1, HLA-DQA1, SIGIRR, ABCF1, CD7, KLRD1, ITGB2, NFATC2, LTB, LILRA1, JAK1, TLK2, CDK1, ATG5, CTSS, IFNB1, ITGB1, EWSR1, TLR4, CD3E, CD3G, PRF1, HPRT1, CD276, RUNX3, SSX4, MAPK1, THY1, ICAM3, CNOT4, CLEC5A, AKT3, MBL2, FAS, IL11RA, IRF7, IL21R, CD9, CCL27, IRF1, CR1, HLA-DMB, CCR4, HLA-B, TGFB1, ATG10, CXCL14, ITGAM, ARG2, IL2RB, RORA, TFRC, CXCL3, CD53, RIGI, KIR3DL2, BCL6, ITGA1, EBI3, RELB, CTCFL, IL2, LAG3, MERTK, SELL, S100A7, IDO1, LGALS3, CD96, LCN2, SH2B2, FCER1G, EGR2, CD79A, CXCL6, CXCL1, BST2, CTSH, CD1B, VCAM1, ZAP70, NCR1, FYN, SLC11A1, CXCL2, IFNL2, MICB, KLRK1, CXCL16, BAX, ARG1, IL22RA2, CT45A1, F12, SYCP1, CASP10, CCR3, C1QB, AXL, IL3, CD6, MRPS5, BLNK, DNAJC14, PLAUR, LILRB3, MAPK14, C1QA, RRAD, LAMP1, ETS1, IL26, MEF2C, SLAMF1, CCL1, CFI, LTA, IL7, GNLY, TICAM1, IFIT1, KIR3DL1, HLA-DPB1, HRAS, PPARG, CTAGE1, IL13, ALCAM, TRAF2, CDKN1A, MFGE8, CARD11, C5, LTF, MAVS, SAP130, CXCL11, CTLA4, CMA1, CSF3, CD44, LCK, LAMP2, S100A8, THBS1, ROPN1, PIK3CG, HLA-DPA1, TNFSF11, BCL2L1, TBK1, CXCR5, SLAMF6, IL4, REPS1, ZNF143, ST6GAL1, HLA-A, C4BPA, ICAM2, MASP2, TNFRSF17, CD68, KIT, CD74, DUSP4, PBK, CXCR2, ICOSLG, HLA-DRB3, TMUB2, IL22, TMEFF2, PIN1, FCER2, CCL15, SDHA, BATF, IFIT2, CCL18, MAP3K7, SSX1, PYCARD, IFNA1, IL17RA, CD36, MX1, CXCR3, TNFSF10, ITGA6, IL21, FCGR2A, S100B, ITGAX, APOE, PDGFRB, GPATCH3, FLT3, MTMR14, MME, F2RL1, DPP4, ITGA5, ELK1, SOCS1, CD163, BID, IL18R1, LILRB2, PSMB8, TNFRSF9, ILF3, IL11, HAMP, TIRAP, TP53, PPIA, CD80, IL25, IL36R, IFI16, HDAC3, MARCO, CCL3, CYFIP2, LY96, AICDA, IL4R, LBP, NT5E, ABL1, IL1RN, COLEC12, LTBR, LRP1, S100A12, TNFSF4, ZNF346, LAMP3, HLA-DRB4, TNFRSF11B, FCF1, GZMB, LCP1, NOTCH1, IL2RG, AMBP, MUC1, CCR2, ELANE, DEFB1, ITGA2B, TNFRSF1A, TRAF6, FLT3LG, C8A, SPINK5, TNFRSF13B, CC2D1B, SMAD2, HMGB1, IRF2, CCL11, LYN, LILRB1, IL7R, CSF2RB, IFNGR1, KIR3DL3, TNFAIP3, RUNX1, RPS6, C1S, TNFRSF13C, ZNF205, CKLF, MYD88, FOS, IL10RA, MAGEA3, ANXA1, IL6, CD2, TLR5, STAT3, CCR7, TRIM39, VEGFA, DDX43, EOMES, NFATC4, EP300, IL5, ISG15, TXNIP, CREBBP, BCL10, KLRG1, CCL4, CTAG1B, MAPK8, HCK, MAP3K5, XCL2, HLA-DQB1, IL17B, MCAM, CFD, CD244, IL27, CCL13, MASP1, CD8B, TLR6, NFATC1, IL1B, CD164, IRGM, INPP5D, TXK, NLRC5, SELPLG, TNF, CD22, CHUK, PVR, IL1RAPL2, CTSL, CD47, CXCL12, CSF3R, TNFSF12, TNFRSF11A, IFNG, MAPKAPK2, ITCH, GZMM, TFE3, MICA, XCR1, TNFRSF14, ECSIT, MAP4K2, CCL25, A2M, IFITM2, SPN, IL1R1, JAK3, COG7, ITK, PTGS2, OAS3, CYLD, AMMECR1L, CTSG, MAF, CD48, MS4A1, TLR7, CD70, CSF1, MSR1, ITGA2, IFI35, RELA, IL6ST, IFNAR2, IRF3, TAP1, IKBKB, PDCD1LG2, IL24, SEMG1, IKBKG, CD207, CCRL2, TPTE, FPR2, IL18RAP, SPANXB1, PPBP, CCL19, BTLA, CLEC4A, MIF, FUT5, CD55, MPPED1, TNFRSF10B, MST1R, ATG16L1, PTGDR2, SPA17, FEZ1, CXCR4, NFATC3, JAM3, TRAF3, MAGEA1, NUBP1, CTSW, IL17A, NEFL, ITGAE, ADA, DDX50, SERPING1, NFKB1, ADORA2A, EGR1, BST1, GZMH, ZC3H14, ICAM1, CD19, PASD1, STAT2, EIF2B4, IL13RA1, ATG7, MR1, PDGFC, CXCR6, IRAK2, CEACAM1, CCR6, TPSAB1, SELE, KLRC1, PSEN2, DUSP6, NOD1, NRP1, CXCL9, CD99, IRF8, APP, GAGE1, IL6R, CCR1, ENTPD1, CCL16, PDCD1, CD38, CD1C, BTK, SF3A3, HSD11B1, G6PD, C9, TUBB, HLA-G, IFI27, NFKBIA, C3, TNFRSF18, POLR2A, TICAM2, SPP1, LRRN3, CCL28, LILRA4, CCND3, NOD2, CD46, CEBPB, IFITM1, IL13RA2, TFEB, CD1D, TLR9, HLA-DRA, ABCB1, CXCR1, SYT17, CAMP, SBNO2, C3AR1, PRM1, BIRC5, BAGE, IGLL1, IFNL1, CD37, IL19, USP39, MAGEC2, CD40LG, CD86, TBP, ITGB3, CASP3, TLR1, TREM1, IL15, C2, FN1, ERCC3, SPO11, SH2D1B, GZMA, PNMA1, ULBP2, CD84, NOL7, GTF3C1, IL1A, STAT4, AGK, IL17RB, IL23R, C8G, ANP32B, FOXP3, IGF1R, CCR5, TNFSF18, TNFRSF12A, CSF2, TNFSF15, SMAD3, CCL7, HLA-E, IFNA7, CCL8, OSM, USP9Y, VEGFC, IL1R2, CASP8, PSEN1, NLRP3, PECAM1, CREB1, CD34, ICAM4, JAML, CD28, IFNA8, TAL1, IL12RB1, ZKSCAN5, ATG12, PLA2G6, TLR3, IL34, CXCL13, CEACAM8, CFP, POU2F2, MAP2K2, TNFRSF8, ITGB4, CD40, C7, SH2D1A, NFKB2, HLA-DMA, CD180, GATA3, TBX21, ENG, IL17F, SERPINB2, RORC, JAK2, IL10, TCF7, FCGR2B, C8B, TANK, RIPK2, MRC1, IGF2R, MAP2K1, SPACA3, MAP2K4, STAT5B, IRF5, CD4, ITGA4, FCGR3A, LTK, IL12B, LILRA5, TAPBP, CD1E, IL12A, IRAK4, MAGEA12, FCER1A, CCL24, IL1RAP, PTPRC, TTK, ISG20, PSMB9, TYK2, AIRE, CD3D, KLRB1, ATF2, NCF4, TLR10, ITGAL, CDH1, MAGEA4, CCL5, LY86, BCL2, IFNAR1, CCL22, CXCL5, STAT1, CLU, FOXJ1, IFNA2, CLEC4C, IL5RA, BMI1, CMKLR1, SAA1, POU2AF1, CD274, GZMK, TNFSF14, IL12RB2, HLA-C, CD160, IL18, ATM, SIGLEC1, GUSB, HAVCR2, LAIR2, CD24, CD5, CCL23, CCL20, TIGIT, IL33R, CD58, DMBT1, TOLLIP, THBD, CEACAM6, SLAMF7, PLA2G1B, NOS2, TNFSF8, PRKCD, CD1A, TLR8, EDC3, TNFSF13B, COL3A1, SMPD3, CNOT10, PLAU, DHX16, C6, CXCL8, TNFSF13, CD63, CFB, CD14, MAGEB2, IKBKE, CREB5, TGFB2, POLR1G, IL9, ALAS1, IL32, TARP, CARD9, CRP, IL15RA, PRKCE, CD8A, ATF1, IRAK1, IRF4
